Paper: PMC7670210
Gene lists read by software from the paper's tables and supplementary files (Rummagene). Names were converted to human gene symbols, whatever the organism studied; row order is not kept.

Column: main.nxml--Treatment
Caption: Little overlap in differentially expressed PP was observed between the LR and RR groups (**Table 4**)  Differentially expressed PP and PP-regulatory subunitsLR10PPP2R1ALR100PPP2R2DLR1000PPP1R10PPP1R15APPP1R15BPPP2R1BPPP2R2APPP6R2PPM1DPPTC7RR100PPM1KPPP1R2PPP2CBPPP4R1PPP2CAPPP6R3PDP1RR1000PPP5CPPP2R5ASSH3
Genes (20): PDP1, PPM1D, PPM1K, PPP1R10, PPP1R15A, PPP1R15B, PPP1R2, PPP2CA, PPP2CB, PPP2R1A, PPP2R1B, PPP2R2A, PPP2R2D, PPP2R5A, PPP4R1, PPP5C, PPP6R2, PPP6R3, PPTC7, SSH3

Column: mmc1.xlsx-LR1000-Unnamed_1
Caption: Multimedia component 1
Genes (990): AASS, ABAT, ABCB1, ABCB4, ABCC6, ABCD3, ABCF1, ABCG8, ABLIM2, ACADVL, ACAP1, ACOT12, ACOX1, ACSL3, ACSL4, ACSM2A, ACSM2B, ACSM3, ACSS3, ADH1A, ADH4, ADM, AEN, AFF3, AFM, AGT, AIFM1, AK2, AK3, AKAP10, AKIRIN1, AKIRIN2, ALAS1, ALDH1A1, ALDH1L1, ALDH2, ALDH3B1, ALDH4A1, ALDH5A1, ALDH6A1, ALDH9A1, AMMECR1, AMMECR1L, AMZ2, ANGPTL3, ANK3, ANKRD13C, ANKRD16, ANKRD50, ANXA8, AQP3, ARCN1, AREG, ARF4, ARHGAP12, ARHGAP17, ARHGAP29, ARHGAP45, ARHGEF28, ARHGEF37, ARHGEF7, ARID4B, ARID5B, ARL2BP, ARL4D, ARL5B, ARRDC2, ARRDC3, ARRDC4, ASCC1, ASNS, ATAD2, ATE1, ATF3, ATG9A, ATL2, ATOH8, ATOSA, ATP2A2, ATP2B1, ATP5F1B, ATP6V0A1, ATP8B1, AZIN1, B3GNT2, B3GNT5, B4GALT7, BABAM2, BACH1, BAMBI, BAX, BBC3, BBIP1, BCKDHB, BCKDK, BCL10, BCL2L13, BCL7A, BHMT2, BIRC3, BKGD, BMP2, BNIP3L, BRD1, BRD2, BTBD6, BTG2, C1QTNF6, C1orf21, C2orf68, C3orf52, C4BPB, C6, CA12, CA13, CA2, CAB39, CACNB1, CALCR, CAMK2D, CAMSAP3, CAP2, CARHSP1, CASK, CASZ1, CBX4, CCDC170, CCDC198, CCDC85B, CCDC9B, CCL20, CCN1, CCN5, CCNG2, CCNL1, CCNL2, CCNT2, CCNYL1, CD46, CD83, CDA, CDC37L1, CDH1, CDH2, CDK8, CDKN1A, CDKN2AIP, CDO1, CDR2, CDYL, CEBPA, CENPN, CEP104, CEP57, CEP89, CEP95, CERS2, CFAP20, CFAP410, CFB, CFHR3, CFHR4, CGN, CHCHD3, CHKA, CHM, CHMP2B, CHORDC1, CHP1, CITED2, CLBA1, CLCF1, CLDN1, CLINT1, CLK1, CLK2, CLU, CMBL, CMIP, CNST, COBL, COG3, COL13A1, COL27A1, COQ10B, CPEB2, CPM, CPN2, CPNE8, CREB5, CREBZF, CRK, CRY1, CSNK1A1, CSNK1D, CSRNP1, CSRP1, CTH, CTNNA1, CTSE, CUL1, CXCL1, CXCL2, CXCL3, CXCL8, CYB5D1, CYBRD1, CYP27A1, CYP2C18, CYP2C9, CYP2R1, CYP3A5, CYP4F2, CYP4F3, CYREN, CYRIB, CYTH2, CYTIP, DCP1A, DDIT3, DDX10, DDX5, DEPDC7, DEPTOR, DFFA, DGCR8, DHFR2, DHX36, DHX9, DIPK2A, DLAT, DLC1, DMAP1, DMGDH, DNAJA1, DNAJB1, DNAJB11, DNAJB2, DNAJB4, DNAJB9, DNASE1L1, DNMBP, DPY19L2, DPYD, DTWD1, DUSP1, DUSP10, DUSP5, DUSP6, DUSP8, DYNC1LI1, E2F3, EAF1, EDA2R, EDN2, EFNA1, EGR1, EGR2, EHBP1, EHHADH, EID3, EIF1, EIF1AX, EIF2AK3, EIF3C, EIF3CL, EIF3J, EIF4A2, EIF4A3, EIF5, ELAVL1, ELF3, EML4, ENOSF1, ENPP2, EPB41L5, EPC1, EPHA2, EPHX1, EPHX2, EPPK1, EPS15, ERBB3, EREG, ERF, ERLEC1, ERMP1, ERRFI1, ESCO1, ETF1, ETS2, EZH1, F12, F2RL1, FAM120A, FAM171B, FAM3A, FAM3C, FAM47E-STBD1, FAM53C, FASTKD5, FBXL17, FBXO45, FBXO9, FCGRT, FDPS, FEM1C, FERMT2, FGF5, FICD, FILIP1L, FIP1L1, FLCN, FLRT3, FLVCR1, FMO3, FN3K, FNTA, FOS, FOSB, FOSL1, FOXC1, FOXK2, FRA10AC1, FRMD4B, FUBP3, FXYD5, GABARAPL1, GADD45A, GADD45B, GADD45G, GAPDH, GAPVD1, GATA6, GATM, GBA3, GBP1, GBP2, GBP7, GCLC, GCLM, GCNT2, GDF15, GDNF, GFM1, GFM2, GFPT1, GGCX, GHR, GIPC2, GJB1, GLA, GLDC, GLRX, GLRX3, GLS, GLUD1, GLUD2, GMEB2, GNAI2, GOLGA2, GOLGA4, GOLGA7B, GOLGA8N, GOLM2, GSDME, GSPT1, GSR, H3-3B, HADHA, HAPSTR1, HBEGF, HCCS, HDAC3, HECW1, HEMK1, HERPUD1, HES1, HEXIM1, HGD, HIBADH, HKDC1, HLA-DRB5, HLF, HMGA1, HMGCS1, HNF4A, HNF4G, HNRNPA2B1, HNRNPC, HNRNPDL, HNRNPH1, HNRNPM, HNRNPU, HOMER2, HOOK1, HOOK2, HPS4, HSP90AA1, HSP90AB1, HSPA13, HSPA5, HSPA9, HSPB8, HSPH1, HTATSF1, HYOU1, IBTK, ICAM1, ICAM4, ICAM5, ID2, IDI1, IER2, IER3, IER5, IFITM10, IFRD1, IFT70A, IFT88, IGFBP1, IL6R, ING1, INTS6, IP6K2, IP6K3, IPMK, IQCN, IQGAP2, ITGA6, ITIH1, ITIH4, ITPRID2, JADE1, JAZF1, JMJD6, JPH1, JPH2, JUN, JUNB, JUND, JUP, KANK1, KANSL2, KBTBD7, KCNJ16, KCTD11, KCTD5, KDELR2, KDM6B, KIF16B, KLB, KLF10, KLF4, KLF5, KLF6, KLHL15, KLKB1, KRR1, L3MBTL4, LARP1B, LARP4, LDLR, LGALS1, LGMN, LIMK2, LIN52, LIPG, LONRF3, LRG1, LRIF1, LRIG1, LRIG3, LRP2, LRPPRC, LRRC40, LRRC59, LRRC8E, LURAP1L, MAFF, MAFK, MAGED1, MAGI1, MAN1A1, MAN1B1, MAOB, MAP10, MAP1LC3B, MAP1LC3B2, MAP2K3, MAP2K4, MAP3K12, MAP3K14, MAP7D3, MAPK1IP1L, MAPRE1, MARCHF7, MARCHF9, MARF1, MARK3, MARVELD2, MASTL, MAT1A, MAT2A, MATR3, MCCC2, MCF2L2, MCL1, MCTP1, MCU, MED16, MED26, MEGF9, MFSD11, MFSD12, MIA2, MIDEAS, MIDN, MIMS1, MIS12, MLLT10, MLPH, MMP24OS, MMUT, MOCOS, MPI, MPST, MRNIP, MRPS30, MSH3, MST1, MSX2, MT1X, MTARC2, MTM1, MTMR10, MTRR, MUC15, MXD1, MXD4, MYC, MYH14, MYLIP, NADSYN1, NANOS1, NAPA, NCAM1, NCOR1, NDEL1, NDNF, NDST2, NEMF, NET1, NFE2L2, NFIL3, NFKB1, NFKBIA, NFKBIZ, NFS1, NIPAL1, NKX3-1, NLN, NMD3, NOC3L, NOCT, NOLC1, NOP2, NPC1, NR4A3, NREP, NRG4, NSUN2, NT5C2, NUAK2, NUDCD1, NUP58, NXF1, OAS2, ORAI3, ORMDL1, OSBPL11, OSBPL2, OSGIN1, P4HA1, PANK1, PARD3, PARP9, PATJ, PCF11, PCK2, PCSK5, PCYT1A, PDE3B, PDHX, PDIA4, PDIA5, PDK3, PDXDC1, PDXP, PEG10, PELI1, PER1, PFKFB3, PHLDA1, PHLDA2, PID1, PIGR, PIK3AP1, PIK3R3, PIM3, PIP5K1A, PIPOX, PITPNB, PKIA, PLCL1, PLCL2, PLEKHA1, PLEKHB2, PLEKHF2, PLEKHG2, PLEKHO2, PLIN2, PLK2, PLS1, PLS3, PMAIP1, PMPCA, PNP, PNPLA8, PNPO, POLI, POLR1E, PON2, POR, POSTN, PPM1D, PPP1CC, PPP1R10, PPP1R15B, PPP2R1B, PPP2R2A, PPP2R2D, PPP6R2, PPTC7, PRELID3B, PREP, PRKAR2B, PRNP, PROX1, PRP4K, PRSS12, PRSS53, PSAT1, PSEN1, PSMD1, PSMD4, PTBP1, PTGES3, PTGFR, PTGS2, PTK2, PTP4A1, PTPRK, PTPRM, PTTG1IP, PUM1, PUS10, PWWP3B, PXDC1, PXYLP1, QTRT2, RAB21, RAB27A, RAB5A, RABGEF1, RAD21, RAP2B, RASD1, RBM12, RBM25, RBM39, RBM43, RBM47, RBMXL1, RBPJ, RBPMS2, RBSN, RCAN1, RCC1L, RDH10, RELCH, REPS1, RETREG2, RFPL4A, RFPL4AL1, RFTN1, RGS16, RHOB, RHOBTB2, RHOU, RHPN2, RIOK1, RIPK2, RLF, RMC1, RND1, RND3, RNF111, RNF128, RNF144B, RNF152, RNF168, ROS1, RRN3, RRP12, RSRC2, RSRP1, RTL8A, RTN1, RUBCN, RYBP, SAR1A, SAR1B, SCN1B, SCPEP1, SDCBP, SDE2, SDHA, SDK1, SDR16C5, SEC16A, SEC23A, SEC23B, SEC23IP, SEC24A, SEC24D, SELENBP1, SELENOP, SEMA3B, SEMA4B, SERINC2, SERINC5, SERP1, SERPINA3, SERPINB6, SERPINB9, SERPINE2, SERTAD2, SESN2, SFPQ, SFXN3, SGK1, SGK2, SGK3, SGMS1, SGSM2, SH3D19, SH3RF1, SHH, SHTN1, SIK1, SIRT1, SLC11A2, SLC20A1, SLC20A2, SLC22A3, SLC25A13, SLC25A25, SLC25A29, SLC25A30, SLC25A33, SLC25A42, SLC25A44, SLC26A6, SLC2A10, SLC2A2, SLC30A10, SLC30A5, SLC30A9, SLC33A1, SLC35A2, SLC37A3, SLC37A4, SLC38A4, SLC39A11, SLC5A9, SLC7A11, SLC9A1, SLC9A9, SLCO2B1, SMAD9, SMIM14, SMOC1, SMU1, SNAI1, SNIP1, SNRK, SNX9, SOCS1, SOCS6, SON, SORBS2, SORD, SOWAHC, SOX13, SOX6, SOX9, SPATA13, SPRED2, SPRY2, SPRY4, SPSB1, SQSTM1, SRBD1, SRD5A3, SRF, SRP68, SRSF1, SRSF11, SRSF2, SRSF3, SRSF4, SRSF5, SRSF6, SRSF7, SRXN1, SSR3, STARD4, STBD1, STK17A, STK26, STK3, STK40, STRN3, STT3B, STX11, STX3, SUN1, SURF4, SUSD2, SYT1, SYTL2, TAF1D, TAF2, TANGO6, TCIM, TCN2, TCTN1, TDP2, TDRD7, TECR, TENT2, TENT5A, TES, TEX10, TF, TFG, TFPI, TFPI2, TGDS, THBD, THSD4, THSD7A, TICAM1, TIGD2, TIMP2, TIPARP, TLNRD1, TLR3, TMCC3, TMED5, TMEM132A, TMEM167A, TMEM254, TMEM33, TMEM39A, TMEM74B, TNFAIP3, TNFRSF10B, TNFRSF11B, TNFRSF21, TNFSF9, TNIP1, TOB1, TOMM70, TOR1AIP2, TP53BP2, TP53INP1, TP53INP2, TPM1, TPM3, TRA2A, TRA2B, TRAF4, TRIB1, TRIB2, TRIM38, TRMT9B, TSC22D1, TSC22D2, TSC22D3, TSKU, TTC38, TTC39C, TUBA4A, TUBB, TVP23B, TXLNG, TXNDC11, TXNDC16, TXNRD1, TYW1B, UBC, UBE2W, UBR4, UBTF, UCK1, UGCG, UGDH, UGT1A6, UGT2A3, UGT3A1, UNC119B, UPF3A, UPP1, USP10, USP12, USP14, USP15, USP16, USP36, USP39, USPL1, UVRAG, VEGFA, VEZT, VKORC1, VPS37B, VTN, VWA1, WDR13, WDR26, WDR44, WDR74, WDR91, WEE1, WHAMM, WIPI2, WTAP, WWP1, XKRX, YARS1, YIPF5, YPEL2, YRDC, YTHDC2, YWHAB, ZBTB10, ZBTB18, ZBTB25, ZBTB35, ZBTB43, ZBTB48, ZC3H10, ZC3H13, ZC3H18, ZCCHC3, ZFAND5, ZFP36, ZFP36L1, ZFP62, ZFTRAF1, ZIC1, ZNF182, ZNF189, ZNF207, ZNF217, ZNF326, ZNF33B, ZNF343, ZNF367, ZNF385B, ZNF397, ZNF430, ZNF594, ZNF680, ZNF697, ZNF789, ZNF91, ZXDC

Column: mmc1.xlsx-LR100-geneSymbol
Caption: Multimedia component 1
Genes (102): ALCAM, ALS2, AMZ2, ATF3, ATM, BAZ2B, BMP2, CCN1, CDC7, CISH, CREB5, CXCL2, CXCL3, CXCL8, DCTN1, DIAPH1, DUSP1, DUSP8, EHD1, ERRFI1, ETS2, EXT1, EZH1, FAM53C, FOS, FOSB, FOSL1, GBP1, GCLC, GPX8, HERPUD1, HMGA1, HNRNPU, IER2, IFRD1, JUN, KLF6, KRT34, LACC1, LBH, LDLR, LGALS3BP, LIMK2, LRRC8E, LRRK2, MAP1LC3B, MAST4, MBD4, MED20, MICAL3, MIS18BP1, MRNIP, MYC, MYL12A, NARS1, NCOA7, NFKBIZ, NPAT, ORMDL1, OSBPL2, OSR1, PARP8, PEX1, PEX2, PHF6, PHLDA2, PKP4, PMAIP1, POGLUT1, POLG, POT1, PPP2R2D, PRKCD, RFPL4AL1, RFX5, RIOX2, RNF146, RSRP1, SEC16A, SESN1, SLC1A3, SLC20A1, SPTAN1, SRGAP2, TDRD7, TENT4A, TES, TIMP2, TLCD3A, TMEM165, TRIM22, TRIM5, TRIQK, TRMT1L, TXNDC11, UBE2V1, YPEL2, YWHAH, ZFP36, ZFP36L1, ZIC1, ZNF267

Column: mmc1.xlsx-LR10-geneSymbol
Caption: Multimedia component 1
Genes (218): ABCA5, ACADVL, ACTN4, ADAMTSL5, ADPRHL1, AFG2A, AKR1C2, ALDOA, ALDOC, ANAPC5, ANKS6, ANPEP, AP2M1, ARHGEF2, ARL4C, ATG10, ATOSA, ATP6V0C, AXIN1, AXL, BCKDK, BCL2, BMF, C2, C4A, C4B, CAMK2N1, CAPNS1, CARD10, CAV2, CBLB, CCDC122, CCDC125, CCDC25, CCL2, CCL8, CCN1, CD276, CD68, CDC42EP2, CITED2, CLU, CSF2, CSRP1, CTNNA1, CTSA, CTSF, CYB5R3, DAGLB, DDX52, DDX59, DHCR7, DLK2, DMKN, DUSP1, ECM1, ELMOD2, EPS8L3, EXOSC10, F2, FADS3, FBLN7, FBRSL1, FBXO22, FBXO7, FGF5, FKBP7, FOSL1, FOXC1, FXYD5, GAA, GABBR1, GADD45A, GNAS, GRN, H3C6, HECTD3, HELZ2, IFIT3, IFNGR1, IL6, IRF1, IRF9, ITGA3, KHDRBS3, KIAA0040, KRCC1, KRT34, LACC1, LAMB2, LBH, LGALS3BP, LIMK2, LMCD1, LMF2, LRRK2, LSR, LYRM7, MAP2K3, MATR3, MBD1, MED15, MEN1, MEPCE, MGAT4B, MGLL, MICALL2, MMP19, MPP3, MRNIP, MST1, MT-CO1, MT-ND1, MYC, MYO15B, N4BP2, NADK2, NASP, NBR1, NCOA7, NDEL1, NHERF1, NIPSNAP2, NR1D1, NR1H4, NSDHL, NXPH4, OMA1, OPTN, ORMDL1, OS9, OSR1, OTUD6B, P3H1, P4HB, PAIP2B, PANK1, PDGFA, PDLIM7, PEX1, PEX11A, PFKL, PHACTR1, PIGT, PITRM1, PKP4, PLIN3, PNISR, POGLUT1, PPIL2, PPP1R13L, PPP2R1A, PSTPIP2, PTPRQ, PUS10, RAC2, RALY, RASD1, RASSF5, RBM45, RBM8A, REXO1, RFPL4A, RFPL4AL1, RIOX2, RNPS1, S100A10, SAR1B, SDHC, SEC14L2, SERPINA1, SERPINF2, SERPING1, SESN1, SHC2, SHMT2, SLC11A2, SLC20A2, SLC25A27, SLC27A3, SLC4A1AP, SLC66A1, SPATS2L, SRRM2, STEEP1, STX1A, TAF6, TARS3, TBX3, TCAIM, TCF3, TCN2, TGFB1, TIFA, TLCD3A, TMBIM4, TMEM168, TMEM192, TRIM47, TRNP1, TSC22D1, TUBA1A, TUBA1B, TUBA4A, TUBB2A, TUBB4B, TWF2, TXNDC15, UBD, WDR1, XPO1, YWHAH, ZFAND5, ZFYVE21, ZNF316, ZNF441, ZNF605, ZNF71

Column: mmc1.xlsx-RR1000-geneSymbol
Caption: Multimedia component 1
Genes (693): A2M, AADAC, ABAT, ABCB1, ABCB4, ABCC2, ABCC6, ABCD3, ABHD15, ABTB3, ACAD11, ACADSB, ACADVL, ACKR3, ACOT2, ACSL1, ACSL4, ACSL5, ACSM2A, ACSM2B, ACSM5, ACSS2, ADD3, ADM, AFDN, AGMAT, AGT, AGXT, AIG1, AK3, AKIRIN1, AKR7L, ALAS1, ALB, ALDH1A1, ALDH1L1, ALDH2, ALDH3B1, ALDH4A1, ALDH6A1, ALDH9A1, ALDOB, ALKBH5, AMBP, AMFR, AMOTL2, AMZ2, ANKRD16, ANKS4B, ANXA11, ANXA4, ANXA6, ANXA7, AOX1, AP1B1, APEH, APOH, AQP3, AQP9, ARF1, ARFGAP2, ARHGAP29, ARHGEF1, ARHGEF10L, ARL2BP, ARL6IP5, ARL8A, ASCC1, ASCC2, ASS1, ATG13, ATG7, ATP1B1, ATP2A2, ATP5F1B, ATP6AP1, B3GNT5, BCAP31, BCL6, BHMT2, BIN1, BROX, BSG, BZW1, C1QTNF1, C1RL, C1S, C1orf226, C2, C2orf72, C3, C4A, C4B, C4BPA, C5, C6, C6orf47, C8A, CA13, CALR, CAMKK2, CAP2, CAPN1, CAPN2, CCDC18, CCND3, CD164, CD59, CD82, CDH1, CDK11B, CDK16, CDK8, CDR2, CEACAM1, CERS2, CES1, CES2, CFAP96, CFB, CFH, CFHR5, CFI, CFL2, CGN, CHI3L1, CHKA, CHMP2B, CHP1, CHPT1, CHST13, CITED2, CLDN12, CLN5, CLTC, CLU, CMBL, CMPK1, CMTM8, CNN3, COL28A1, COPG1, COPS5, COX20, CPD, CPEB2, CPN2, CPS1, CPT1A, CPTP, CRACDL, CRAT, CREB3L3, CRELD2, CRK, CRYZ, CSNK1A1, CSRNP1, CTSA, CTSF, CTSH, CXCL2, CXCL3, CYP27A1, CYP27B1, CYP2C18, CYP3A5, CYP4B1, CYP4F2, CYP4F3, CYP51A1, CYTIP, DAB2IP, DACT1, DAZAP2, DCAF11, DCTN4, DCUN1D2, DDX5, DDX52, DERL1, DHCR7, DIAPH1, DLAT, DLL1, DLST, DMGDH, DMKN, DNAAF5, DNAJA3, DNAJB9, DNAJC1, DPP4, DVL2, ECH1, ECHDC3, ECM1, EEIG1, EEPD1, EFR3A, EHD1, EHHADH, EIF1AD, EIF3G, EIF3L, EIF4A1, EIF4G1, EIF5, ELF3, ELMO1, ELOVL5, ELP2, ENPEP, ENTPD5, EPAS1, EPB41L3, EPB41L4B, EPDR1, EPHX1, EPHX2, EPS8, EPS8L3, ERBB3, ERICH5, ETFA, ETS2, EXOG, F11R, F12, F2, F2RL1, FADS1, FAM120A, FAM227A, FAM47E-STBD1, FASN, FAT1, FBLN7, FBXO34, FBXW11, FCGRT, FEN1, FGA, FGB, FGFR3, FGFR4, FLOT1, FLOT2, FLRT2, FNDC4, FPR1, FUCA2, G6PD, GADD45A, GADD45B, GAMT, GATA6, GATM, GBA3, GC, GCLC, GDI2, GFM1, GFUS, GGCX, GJB1, GLDC, GLUD1, GLUD2, GM2A, GNAS, GNE, GOLM2, GOLPH3, GOT2, GPR37, GPR88, GPT, GPX3, GRB2, GRHPR, GRN, GSR, GUCD1, HABP2, HADHA, HADHB, HDAC6, HDGF, HDLBP, HECTD3, HEXB, HIBADH, HIGD1A, HIRA, HIVEP1, HKDC1, HLA-DRB1, HLA-DRB5, HMGN2, HNF4A, HNRNPH1, HNRNPK, HNRNPM, HNRNPU, HOMER2, HOOK1, HP, HPD, HPS5, HPX, HSD11B2, HSD17B12, HSDL1, HSPA9, HSPB8, HTATSF1, HYAL1, HYOU1, IBTK, IDH1, IER2, IGF2R, IL1R2, IL22RA1, INF2, INHBB, INHBC, INPP5A, INSIG1, IP6K2, IQGAP2, IRF2BP2, ISM1, ISOC1, ITGA6, ITIH1, ITIH2, ITIH4, ITM2C, JAK1, JUN, KCNJ6, KCTD3, KDELR2, KHDC4, KHDRBS3, KHK, KIF5B, KLC4, KNG1, KRABD4, KRT8, LAP3, LCN2, LGALS3BP, LHFPL2, LMF2, LMNA, LMO7, LOC102724594, LRAT, LRG1, LRPAP1, LRRFIP2, LUC7L, LUC7L3, LURAP1L, LY6E, LYN, MACO1, MAFF, MAGED1, MAGT1, MAN1A1, MAN2B1, MAOB, MAP2K3, MAP3K14, MAP7D3, MARK3, MAT1A, MAT2A, MBNL2, MBTPS1, MCCC2, MCTP1, MDH2, MDM4, MFSD11, MGAT4B, MID1IP1, MIDEAS, MITD1, MSC, MSL1, MST1, MTCH2, MTERF2, MTO1, MTTP, MTUS1, MUC15, MYC, MYH14, MYO1B, NADSYN1, NAGA, NASP, NCOA4, NCOA7, NDUFS1, NDUFS2, NEDD4L, NEK4, NFKBIA, NFKBIZ, NFRKB, NOCT, NREP, NSD2, NUCB1, OAF, ODF2, OGDH, OGT, OS9, OSBPL2, OXER1, P4HB, PAPSS2, PCGF3, PCK2, PCSK6, PDE12, PDE1C, PDE3B, PDGFA, PDIA3, PDIA4, PDIA5, PDP1, PDXDC1, PDZD8, PDZK1, PEX26, PFKFB3, PGD, PGM3, PIGR, PIGT, PIK3AP1, PIM1, PIM3, PIP5K1A, PIPOX, PITRM1, PLG, PLIN3, PLS3, PMAIP1, PNRC1, POLDIP2, POLR1C, POR, POSTN, PPP2CA, PPP2R1A, PPP2R5A, PPP4R2, PPP5C, PPP6R3, PRCP, PREB, PRG4, PRKDC, PROS1, PSAP, PSAT1, PTP4A1, PUDP, PXDC1, PYGB, QNG1, RAB11FIP4, RAB15, RAB6A, RABGGTB, RAD21, RAD23A, RAD23B, RALGPS2, RANGAP1, RASSF4, RBM47, RBM4B, RBM8A, RCAN1, RCC1L, RDH10, RDH11, RETSAT, REXO1, RFX5, RHOU, RHPN2, RILPL1, RNASEH2B, RNF10, RNF103, RNF11, RNF123, RNF128, RNF130, RNF146, RNF19B, ROS1, RRAS2, RRBP1, RSRP1, RXRA, S1PR1, SARAF, SCAP, SCARB1, SCP2, SCPEP1, SDC1, SDHA, SEC23A, SEC24D, SEMA4G, SENP5, SERINC5, SERPINA1, SERPINA10, SERPINA3, SERPINA4, SERPINA5, SERPINC1, SERPIND1, SERPINF2, SETD3, SF3B1, SGMS1, SH3BP5, SHISA5, SHTN1, SIAE, SIGMAR1, SIK1, SLC16A13, SLC19A2, SLC20A1, SLC20A2, SLC25A11, SLC25A18, SLC25A3, SLC25A37, SLC25A39, SLC25A43, SLC27A3, SLC2A2, SLC30A9, SLC37A4, SLC38A10, SLC38A3, SLC3A2, SLC40A1, SLC49A4, SLC4A1AP, SLC5A9, SLCO2B1, SMARCD2, SMC1A, SMIM14, SMOC1, SND1, SNX18, SNX4, SNX9, SOCS3, SOCS6, SORBS2, SORD, SPATA13, SPSB1, SQSTM1, SRP72, SRPRA, SRSF2, SRSF5, SSBP2, SSH3, ST6GALNAC6, STARD10, STARD7, STBD1, STIM1, STOM, STRN3, SUCLG2, SUMF2, SURF4, SYNRG, SYT7, TADA2B, TAF8, TAPBPL, TBC1D1, TCIRG1, TCN2, TDO2, TF, THBD, THRA, TIMP2, TJP2, TK2, TMBIM1, TMCO4, TMED2, TMEM167B, TMEM176A, TMEM18, TMEM63B, TMEM64, TMEM97, TMPRSS2, TMT1A, TNFRSF1A, TNS3, TP53BP2, TP53INP2, TPM1, TPST1, TRAP1, TRIB1, TRIM28, TRIM52, TRIO, TRUB2, TSC22D1, TSKU, TSPAN33, TTC38, TTC9, TUBB2A, TWF1, TXNDC5, TXNIP, TXNRD1, UBE2D3, UGDH, UGT1A6, UGT2A3, UGT2B4, UNC5CL, UQCC1, UQCRC2, USP10, USP34, USP38, USP43, VAMP3, VDAC3, VMP1, VTN, WIPF3, WSB2, WWP1, XBP1, YIF1A, YIPF3, YME1L1, YTHDF3, YWHAH, YWHAQ, ZBTB25, ZBTB42, ZBTB7B, ZC3H4, ZFAND5, ZFR, ZNF250, ZNF594, ZNF627, ZNF652, ZNF766, ZNF793, ZNF84, ZNF91, ZPR1

Column: mmc1.xlsx-RR100-geneSymbol
Caption: Multimedia component 1
Genes (720): A2M, AASS, ABCD3, ABHD8, ABI3BP, ACAD11, ACAP1, ACBD3, ACKR3, ACO1, ACSL3, ACSL4, ACSL5, ACTN4, ACTR2, ACTR3, ADAM10, ADD3, ADIPOR1, ADM, ADSS2, AGTRAP, AHNAK, AK3, AKIRIN1, ALDH18A1, ALDH7A1, ALDH9A1, ALDOC, AMOTL2, ANGEL2, ANKIB1, ANKRD10, ANKRD13A, ANKRD16, ANXA4, ANXA5, ANXA6, ANXA8, AOX1, AP2M1, AP3B1, APC2, API5, APPL1, AQP9, ARAP2, ARFGAP3, ARFGEF1, ARHGAP12, ARHGAP29, ARL6IP1, ARL6IP5, ARPC1A, ASCC3, ASPH, ATG16L1, ATP11B, ATP1B1, ATP2A2, ATP2B1, ATP6AP2, AXL, AZGP1, B3GNT2, B3GNT5, BACH1, BHMT2, BIRC2, BLCAP, BMAL1, BMF, BMI1, BMPR1A, BROX, BTBD1, BTBD10, BZW1, C17orf75, C1S, C4BPA, C5, C6, CA13, CAB39, CALCOCO2, CALCR, CALU, CANX, CAP1, CAP2, CAPN2, CAPZA1, CAPZA2, CAST, CAV2, CCDC122, CCDC18, CCDC47, CCDC68, CCDC90B, CCL2, CCNL1, CCT2, CCT3, CD274, CD46, CD68, CDC27, CDC42, CDC73, CDH19, CDK2, CDR2, CDV3, CEMIP2, CERT1, CFB, CFH, CFI, CFL2, CHD1L, CHM, CHMP2B, CHTOP, CITED2, CLDN1, CLDN12, CLPX, CLTC, CMPK1, CMTM6, CNBP, CNIH1, CNN3, CNOT7, CNTN5, COMMD3-BMI1, COPA, COPB1, COQ10B, CORO1C, CP, CPD, CPNE3, CRY1, CSDE1, CTBP1, CTDNEP1, CTNNA1, CTNNB1, CTSA, CTSC, CTSH, CUL1, CUX1, CXCL2, CXCL3, CYP3A5, DAAM1, DAZAP2, DCN, DDX39B, DDX3X, DDX5, DEGS1, DENND10, DENND2C, DERL1, DHX15, DHX40, DHX9, DIAPH1, DIO2, DIPK1A, DIS3, DKK1, DLST, DNAAF2, DNAJA2, DPP4, DUSP6, DYNC1I2, DZIP1L, EFR3A, EGLN1, EGLN3, EHBP1, EID3, EIF2AK3, EIF2S3B, EIF3E, EIF4B, EIF4G2, EIF5, ELL2, ELOVL5, ENO1, ENPP2, EPB41L3, EPB41L4B, EPS8, ERAP2, ERGIC2, ERV3-1, ESYT1, ETF1, ETS1, ETS2, EXOC1, EXT2, F11R, FAHD2A, FAM107B, FAM234A, FASTKD4, FASTKD5, FAT1, FBXO11, FBXO34, FERMT2, FGA, FGB, FGF5, FGG, FHL2, FKBP1A, FLOT2, FNDC3A, FRRS1, FRS2, FSTL1, GADD45A, GADD45B, GALNT1, GALNT11, GBA2, GBP1, GBP3, GCC2, GCLC, GDI2, GEMIN6, GFM1, GFPT1, GGNBP2, GLUD1, GLUD2, GNA13, GNAS, GNE, GNL3, GOLGA8G, GPR137B, GPRC5C, GRINA, GSR, H3C6, HADHA, HADHB, HBP1, HDAC1, HDIP1, HDLBP, HERPUD2, HEXA, HGH1, HGSNAT, HIBADH, HMGB1, HMGXB4, HNRNPH1, HNRNPK, HNRNPR, HNRNPU, HP, HPCAL1, HSD11B1, HSD17B12, HSPA9, HSPD1, HTATSF1, HTRA1, IARS1, IBTK, IFNGR1, IGFBP3, IKZF3, IL10RB, IL1R1, INPP5K, INTS4, IP6K2, IPO5, IQGAP1, IRF1, ITFG1, ITGAV, ITIH2, ITPRID2, JAG1, JAK1, KAT14, KBTBD6, KCMF1, KCTD21, KCTD9, KDELR2, KIDINS220, KLF5, KLF6, KLHL2, KMT5B, KPNA2, KPNB1, KRT34, KRT8, KTN1, LAMP2, LAPTM4B, LDHA, LHFPL2, LIN28B, LIPA, LMAN1, LMCD1, LMNA, LMO7, LRPPRC, LRRC40, LRRC8E, LTAP1, LURAP1L, LYN, MAGT1, MAL2, MAOA, MAPK1, MARCHF7, MARVELD2, MATR3, MBD1, MBNL1, MCCC2, MCOLN1, MCTP1, MCU, MED29, MEN1, MEX3C, MFSD1, MICU2, MITD1, MKRN1, MME, MMS19, MON2, MORC4, MORF4L1, MORF4L2, MPP3, MPST, MSL2, MSMO1, MT-CO1, MTDH, MTERF2, MTHFR, MTM1, MTMR2, MTUS1, MYC, MYL12A, MYO1B, NAB1, NAMPT, NARS1, NCBP1, NCOA4, NCOA7, NDEL1, NDUFA10, NFKBIA, NFKBIE, NFKBIZ, NIPAL1, NMRAL1, NMT1, NONO, NPHP3, NPTN, NRIP1, NT5C2, NT5DC1, NTN4, NUMB, NUP205, NUP54, OSBPL11, OSBPL1A, OSBPL9, OSR1, OXSR1, PAF1, PAPSS2, PATJ, PAXBP1, PCBD1, PCBP2, PCDH7, PDCD6IP, PDGFC, PDP1, PDZD8, PELI1, PHACTR1, PHAX, PHLDB2, PIBF1, PICALM, PIP5K1A, PITPNB, PJA2, PKP2, PKP4, PLAA, PLEKHA2, PLIN2, PLK2, PMAIP1, PMPCB, PNISR, PNPLA8, PNRC2, POLK, POLR2B, POLR3C, PON2, PPIP5K2, PPM1K, PPP1CC, PPP1R2, PPP2CA, PPP2CB, PPP4R1, PPP6R3, PPT1, PRCP, PRKAB1, PRKCE, PROS1, PRPS2, PRRC1, PSMD12, PSMD5, PSPC1, PTBP1, PTDSS1, PTP4A1, PTP4A2, PYGB, PYGL, PYGO2, RAB11A, RAB14, RAB5A, RAB5C, RAB7A, RABGGTB, RAD21, RAF1, RALB, RANBP9, RAP1B, RAP1GDS1, RASA2, RASSF5, RASSF8, RAVER2, RB1, RBBP4, RBBP7, RBM12, RBM23, RBM25, RBM3, RBM39, RCL1, RDH10, RDH11, RDX, RETSAT, RFX5, RHPN2, RIC1, RIC8B, RIOK3, RNASEH2C, RND3, RNF115, RNF145, RNF185, RNF19A, RNF6, RP2, RPL4, RPN1, RPN2, RPSA, RRN3, RSRP1, RTN3, RTN4, S1PR1, SAMM50, SARAF, SCAMP1, SCPEP1, SCYL2, SDC2, SDCBP, SEC23A, SEC24B, SEC24D, SELENOT, SEMA3C, SEMA3E, SEPTIN10, SEPTIN7, SERPINA1, SERPINA3, SERPINB1, SESN1, SETD3, SF3B1, SFPQ, SGK1, SGMS2, SH3BGRL, SH3RF1, SIAE, SIM2, SKIC3, SKIL, SLC16A1, SLC1A1, SLC20A1, SLC20A2, SLC25A3, SLC25A51, SLC2A6, SLC30A9, SLC35B2, SLC35F5, SLC38A2, SLC39A8, SLC39A9, SLC43A3, SLC7A7, SLK, SMAD6, SMG8, SMIM14, SMNDC1, SND1, SNX4, SNX9, SOAT1, SOCS5, SOCS6, SON, SPATS2L, SPRY2, SPRY4, SPSB1, SPTLC1, SREK1, SRGAP2, SRP68, SRP72, SRSF1, SRSF10, SRSF11, SRSF6, STAG2, STAT5A, STOM, STRN3, STT3B, STX1A, STX7, SUCLG2, SUN1, SUPT7L, SVIP, SYAP1, SYNJ2, SYPL1, TAF15, TAF2, TAF4, TAF7, TAF9, TANK, TAX1BP1, TBC1D23, TBC1D8, TBP, TCIM, TCN2, TDG, TDRD7, TDRP, TENT2, TES, TF, TFG, TFRC, TIFA, TIMMDC1, TIPARP, TJP2, TLCD5, TM4SF1, TM9SF2, TM9SF3, TMBIM1, TMED2, TMEM106B, TMEM128, TMEM150C, TMEM167A, TMEM168, TMEM263, TMEM87A, TMT1A, TNFAIP2, TNFAIP8, TNIP1, TOM1L1, TOPBP1, TOR1AIP1, TP53BP2, TPM3, TRAF2, TRIB1, TRIM56, TRIP12, TUBA1A, TUBA1B, TUBA1C, TUT1, TWF1, TXNDC16, TXNL1, TXNRD1, UBAC2, UBE2L6, UBE2Q2, UBE2V1, UBE3C, UBR5, UBTF, UGCG, UGDH, UGP2, UGT1A6, UGT2A3, UQCRC2, USO1, USP12, USP47, USP49, VAMP3, VDAC1, VPS28, VPS33A, VPS35, VPS37A, VPS37C, VTA1, WAPL, WASHC5, WBP2, WDR43, WDR44, WSB1, WWP1, XAB2, XPOT, XRCC5, XRN2, YIPF5, YME1L1, YPEL2, YTHDC2, YTHDF3, YWHAE, YWHAZ, ZBTB25, ZC3H14, ZCCHC7, ZDHHC3, ZFP62, ZFR, ZFYVE9, ZIC1, ZMYM2, ZNF143, ZNF148, ZNF189, ZNF226, ZNF33B, ZNF397, ZNF594, ZNF605, ZNF747, ZNF800, ZNF91, ZRANB1

Column: mmc1.xlsx-RR10-geneSymbol
Caption: Multimedia component 1
Genes (11): ACSL3, AMOTL2, B3GNT5, KAT14, LMCD1, MAFF, MAL2, PDP1, RBM39, SDCBP, SLC16A1
